Source: Rummagene, which extracts columns of genes from supplementary tables. Genes are given as human symbols even where the study used another organism, and not in the table's order.

Genes (8): BEST1, EZR, MERTK, NANOG, POU5F1, RHO, RLBP1, RPE65
Column: iovs-65-13-23.nxml-Table_2-Antibody

Paper: PMC11563035
